Paper: PMC12609972
Source: Rummagene, which extracts columns of genes from supplementary tables. Genes are given as human symbols even where the study used another organism, and not in the table's order.

Column: ijms-26-10299.nxml-Table_1-Gene
Genes (55): ACADM ADORA1 ADORA2A ALAS1 AP2S1 ATP1A2 ATP2B3 C1GALT1 CACNA1E CAMK4 CDK4 CHRNE CYP7A1 DDC EDN2 ENTPD6 FGF10 FZD9 GAB2 GABRR1 GLS GRIA4 GRPR GSTT1 HAL HMBS KMO MVD NFE2L2 NPPB ODC1 PAH PDE1C PDE4D PDE7A PFKFB2 PLA2G2A PLCB4 PLCG1 PNLIP PRKCH PRKCZ PTPN11 RALA RASGRP4 RLN1 RPS6KB1 SARDH SHH SMARCD2 SORT1 SYNJ2 TACR1 TRH XDH
